Paper: PMC8494216 (part 2 of 4)
Gene lists read by software from the paper's tables and supplementary files (Rummagene). Names were converted to human gene symbols, whatever the organism studied; row order is not kept.

Column: supp_gr.273300.120_Supplemental_Table_S4.xlsx-CD8_pre-exhausted-Unnamed_6
Genes (322): ACAP1, ADAR, ALOX5AP, APOBEC3C, APOBEC3G, APOL2, APOL3, APOL6, ARAP2, ARHGEF1, ARHGEF3, ARID5A, ARLN, ARRDC3, ATP5F1E, ATP5MC2, ATP5MG, AZI2, BST2, BTN3A1, BTN3A2, BTN3A3, BUB3, CALCOCO2, CAPN2, CARD16, CASP1, CASP4, CBLB, CCL4L1, CCL5, CCND2, CCR5, CD164, CD2, CD247, CD27, CD38, CD3D, CD3G, CD47, CD48, CD53, CD8A, CD8B, CD96, CDC42SE2, CFLAR, CHMP4A, CHMP5, CHST12, CKLF, CLDND1, CLEC2B, CLEC2D, CMPK2, CMTR1, CNP, COX5A, CST7, CTLA4, CTSW, CXCL13, CXCR3, CXCR6, DDX24, DDX60, DDX60L, DEF6, DENND2D, DNAJA1, DNAJB1, DOCK8, DRAP1, DTX3L, DUSP4, DYNLT1, ECE1, EHD4, EIF2AK2, EIF4A2, ELF1, ELOB, EMB, EOMES, EPSTI1, ETNK1, ETV7, EVL, EXOSC9, F2R, FASLG, FBXO6, FYB1, FYN, GALM, GBP1, GBP2, GBP3, GBP4, GBP5, GIMAP1, GIMAP2, GIMAP4, GIMAP5, GIMAP6, GIMAP7, GNLY, GPBP1, GPR155, GPR171, GRAP2, GSDMD, GSTK1, GTPBP1, GZMA, GZMB, GZMH, GZMK, HAPLN3, HAVCR2, HCST, HELB, HELZ2, HERC5, HERC6, HERPUD2, HMGB2, HSH2D, HSPA1A, HSPA1B, HSPA6, HSPE1, ID2, IDH2, IFI16, IFI27, IFI35, IFI44, IFI44L, IFI6, IFIH1, IFIT1, IFIT2, IFIT3, IFIT5, IFITM1, IFITM2, IFNG, IKZF3, IL2RB, INPP4B, IPCEF1, IRF1, IRF2, IRF7, IRF9, ISG15, ISG20, ITM2A, JAK3, KLF2, KLRD1, KLRK1, LAG3, LAMP3, LAP3, LCK, LGALS9, LNPEP, LPIN2, LRBA, LY6E, LYST, MCOLN2, MIER1, MOV10, MT2A, MVP, MX1, MX2, MYD88, MYL12A, N4BP1, N4BP2L2, NAPA, NKG7, NLRC5, NMI, NOP53, NT5C3A, NUB1, OAS1, OAS2, OAS3, OASL, OCIAD2, ODF2L, OPTN, OXNAD1, PARP10, PARP12, PARP14, PARP8, PARP9, PDCD1, PFKP, PHF11, PIK3IP1, PLAAT4, PLSCR1, PMF1, PML, PNPT1, PPM1K, PPP1R2, PPP2R5C, PRDM1, PRF1, PRKD2, PSMA4, PSMA5, PSMB8, PSMB9, PSME1, PSME2, PTMS, PTPN22, PYHIN1, RAB27A, RAC2, RACK1, RASGRP1, RBCK1, RBPJ, RGS1, RGS2, RHOH, RIGI, RNF19A, RNF213, RSAD2, RTP4, RUNX3, SAMD3, SAMD9, SAMD9L, SAMSN1, SCML4, SH2D1A, SH2D2A, SHFL, SHISA5, SIRPG, SIT1, SLA, SLA2, SLAMF6, SLFN12L, SLFN5, SMCHD1, SP100, SP110, SP140, SPATA13, SPATS2L, SRSF7, STAT1, STAT2, STAT3, STK17A, STK4, STOM, SUB1, SUPT3H, SUSD3, SYNE1, SYNE2, SYTL3, TAGAP, TANK, TAP1, TAP2, TAPBP, TBC1D10C, TBCD, THEMIS, TIGIT, TMEM123, TMEM140, TMX1, TNFSF10, TNIP3, TOX, TRAF3IP3, TRAF5, TRAFD1, TRANK1, TRAT1, TRIM14, TRIM21, TRIM22, TRIM25, TRIM26, TRIM38, TRIM56, TYMP, UBA7, UBB, UBC, UBE2L6, USP15, USP18, UTRN, VAMP5, WIPF1, XAF1, XRN1, ZAP70, ZBP1, ZC3HAV1, ZNFX1

Column: supp_gr.273300.120_Supplemental_Table_S4.xlsx-CD8_cytotoxic-Unnamed_6
Genes (143): ABI3, AKNA, AOAH, APMAP, APOBEC3G, ARHGDIB, BIN1, BTN3A2, C12orf75, CALM1, CBLB, CCL4, CCL4L1, CCL5, CCR5, CD2, CD247, CD3D, CD3E, CD3G, CD52, CD6, CD69, CD7, CD8A, CD8B, CD96, CD99, CHST12, CISH, CLDND1, CLEC2B, CLIC3, CMC1, CNN2, CORO1A, CST7, CTSW, CXCR3, CXCR4, CXCR6, DENND2D, DUSP2, EEIG1, EMB, EOMES, ETS1, EVL, F2R, FASLG, FYN, GIMAP4, GIMAP6, GIMAP7, GNLY, GYG1, GZMA, GZMB, GZMH, GZMK, GZMM, HCST, HOPX, IDH2, IFITM1, IFNG, IKZF3, IL2RB, IL2RG, IL32, ITGA1, ITGAL, ITGB7, ITM2A, ITM2C, KLRC1, KLRC2, KLRD1, KLRG1, KLRK1, LAT, LCK, LCP1, LCP2, LIME1, LYAR, MATK, MYH9, MYL12A, MYL12B, NCOR2, NFATC2, NHERF1, NKG7, OASL, PARP8, PDCD4, PIK3R1, PLAAT4, PPP1R18, PRF1, PRKCH, PSMB9, PSME1, PTPN22, PTPRC, PTPRCAP, PVRIG, PYHIN1, RABAC1, RAC2, RASAL3, RESF1, RPS26, RPS27, RUNX3, SAMD3, SCML4, SELPLG, SEPTIN1, SEPTIN7, SH2D1A, SH2D2A, SH3BGRL3, SHISA5, SLA2, SLFN5, STK17A, STOM, SUN2, SYNE1, TBC1D10C, TBCD, TC2N, THEMIS, TRAT1, TSEN54, WIPF1, XCL1, XCL2, ZAP70, ZFP36L2, ZNF683

Column: supp_gr.273300.120_Supplemental_Table_S4.xlsx-CD8_effector_memory-Unnamed_6
Genes (258): A1BG, ABRACL, AIP, ANAPC16, ANTKMT, ARF5, ARF6, ARHGEF1, ARL6IP4, ARLN, ARPC5L, ATP5F1E, ATP5MC2, ATP5ME, ATP5MG, ATRAID, BAX, BBLN, BTG1, BTG2, C12orf57, C19orf53, CCDC107, CCDC167, CCDC85B, CCL4L1, CCL5, CCNH, CD2, CD3D, CD3E, CD52, CD69, CD8B, CD99, CDKN1A, CHCHD10, CHMP1B, CHURC1, CIB1, CIRBP, CKLF, CLPP, CLTB, COMMD6, COPE, CORO1A, COX14, COX17, COX5B, CRIP1, CSNK2B, CST7, CUTA, CYBA, CYCS, DAD1, DCK, DCTN3, DDIT4, DGUOK, DNAJB1, DPM3, DPP7, DUSP1, DUSP2, DYNLT1, ECH1, EEF1D, EEF1G, EGR1, EIF1, EIF3G, ELOB, ERP29, EVL, FAM174C, FAU, FIS1, FKBP8, FLT3LG, FOS, FXYD5, FYB1, GIMAP4, GIMAP7, GMFG, GPS2, GSTK1, GTF3A, GZMA, GZMK, GZMM, H2AJ, H3-3B, H3-5, HCST, HIGD1A, HINT1, HMOX2, HNRNPA0, HSPA1A, HSPA1B, IER2, IFI27L2, IFITM1, IFITM2, IFNG, IL32, JUN, JUNB, KLF6, KLRB1, KRT10, KRTCAP2, LCK, LEPROTL1, LIMD2, LIME1, LSM6, LSM7, LTB, MEAF6, MGST3, MIF, MRPL33, MRPL41, MT-ATP6, MT-CO1, MT-CO2, MT-CO3, MT-CYB, MT-ND1, MT-ND2, MT-ND3, MT-ND4, MT-ND5, MYL12A, MZT2A, N4BP2L2, NAA10, NCF1, NDUFAF3, NDUFB1, NDUFB10, NDUFB2, NDUFS7, NDUFS8, NICOL1, NKG7, NME2, NME3, NOP53, NOSIP, NXT1, OST4, PFDN2, PFDN5, PIK3IP1, PIN1, PLAAT4, PLP2, POLD4, POLR1H, POLR2J, POLR2K, PPDPF, PSME1, PTPRCAP, PVRIG, R3HDM4, RABAC1, RACK1, RBCK1, RBX1, REX1BD, RGS10, RNASEK, ROMO1, RPL10, RPL11, RPL12, RPL14, RPL18, RPL18A, RPL19, RPL22L1, RPL24, RPL28, RPL29, RPL30, RPL32, RPL35, RPL36, RPL36A, RPL36AL, RPL39, RPL41, RPL5, RPL7A, RPL8, RPS12, RPS15, RPS15A, RPS21, RPS27, RPS3, RPS4X, RPS5, RPS7, SCAND1, SEC61G, SEPTIN1, SERF2, SF3B5, SH3BGRL3, SIVA1, SKAP1, SNRNP70, SNRPD2, SOCS1, SPSB3, SRI, SRSF5, SSR2, SSU72, STING1, STUB1, TBCB, TECR, TMA7, TMEM160, TMSB10, TNF, TOMM7, TRABD, TRADD, TRAPPC1, TRIR, TRMT112, TSC22D3, TTC39C, TUBA1A, UBB, UBL5, UBXN1, UQCR10, UQCRHL, UQCRQ, UXT, VPS28, XCL2, ZAP70, ZFP36, ZFP36L2, ZNF428, ZNF683, ZNHIT1

Column: supp_gr.273300.120_Supplemental_Table_S4.xlsx-CD8_termainally_exhausted-Unnamed_6
Genes (296): ABI3, ACP5, ADGRG1, AFAP1L2, AHI1, AHSA1, AKAP5, ALOX5AP, ANKRD28, ANXA6, APOBEC3C, APOBEC3G, ARHGAP9, ARL3, ASB2, ASXL2, ATP8B4, ATXN1, B3GNT2, BAG3, BATF, BBLN, BCL2L11, BHLHE40, BST2, BTG3, BUB3, CARS1, CBLB, CCL4, CCL4L1, CCL4L2, CCL5, CCND2, CCR5, CD2, CD200R1, CD27, CD2BP2, CD38, CD3D, CD3E, CD3G, CD6, CD7, CD70, CD82, CD8A, CD8B, CD96, CD99, CDK2AP2, CDK6, CEMIP2, CHN1, CHST12, CKLF, CLEC2B, CLEC2D, CLSTN3, CNOT6L, CORO1A, COTL1, CREM, CRTAM, CSF1, CST7, CTLA4, CTSW, CXCL13, CXCR3, CXCR6, DAPK2, DGKH, DRAP1, DTHD1, DUSP4, DYNLL1, EID1, ENSA, ENTPD1, EOMES, EVL, EZR, F2R, FABP5, FAM3C, FASLG, FKBP1A, FKBP4, FUT8, FYN, G3BP2, GALM, GALNT2, GAPDH, GATA3, GBP2, GBP5, GEM, GFOD1, GGA2, GNG2, GNLY, GOLIM4, GPI, GZMA, GZMB, GZMH, GZMK, HAVCR2, HCST, HNRNPLL, HOPX, HSP90AA1, HSP90AB1, HSPA8, HSPB1, HSPD1, HSPE1, HSPH1, ICOS, ID2, IDH2, IFI27L2, IFITM1, IFNG, IGFLR1, IKZF3, IL21R, IL2RB, IL2RG, IL32, INPP4B, ITGA1, ITGA4, ITGAE, ITGB7, ITM2A, JAKMIP1, JAML, KIR2DL4, KLRC1, KLRC2, KLRC3, KLRC4, KLRD1, KLRK1, KRT86, LAG3, LAT, LAYN, LBH, LCK, LCP2, LRBA, LSP1, LY6E, LYST, MAP4K1, MAPRE2, MTHFD2, MYO7A, NAB1, NAP1L4, NBL1, NCOR2, NDFIP2, NELL2, NHERF1, NKG7, NMB, NOP58, NPIPB5, NR3C1, NR4A2, OASL, OPTN, ORMDL3, PAG1, PAM, PARK7, PAXX, PCED1B, PDCD1, PDE3B, PDE4D, PDE7B, PGAM1, PGK1, PHLDA1, PKM, PLAAT3, PLAAT4, PLEKHF1, PPM1G, PPP1R16B, PRDM1, PRDX5, PRDX6, PRF1, PRKAR1A, PRKCH, PSMB10, PSMB8, PSMB9, PSTPIP1, PTMS, PTPN11, PTPN22, PTPN6, PTPN7, PTPRCAP, PTTG1, RAB1B, RAB27A, RABAC1, RALA, RALGDS, RASAL3, RASSF5, RBPJ, RDH10, RESF1, RGS1, RGS2, RHBDD2, RNF19A, RNF213, RUNX3, SAMSN1, SARDH, SH2D1A, SH2D2A, SH3BGRL3, SIRPG, SIT1, SLA, SLA2, SLC27A2, SLC2A8, SLC3A2, SLC7A5, SMC4, SNAP47, SNX9, SOD1, SPOCK2, SPRY1, SPTAN1, SQSTM1, SRGAP3, SRGN, SRI, SRRT, STAT3, STK17B, SUMO2, SUPT3H, SURF4, SYT11, SYTL2, SYTL3, TANK, TAP1, TERF2IP, THEMIS, TIGIT, TNFRSF18, TNFRSF1B, TNFRSF9, TNFSF4, TNFSF9, TNIP3, TOX, TOX2, TPI1, TRAF5, TRAT1, TRPS1, TSEN54, TTN, TUBA4A, UBC, UBE2F, UBE2L6, VCAM1, VPS37B, WHRN, WIPF1, WNK1, YARS1, ZBED2, ZBTB1, ZNF331, ZNF683

Column: supp_gr.273300.120_Supplemental_Table_S4.xlsx-NK-Unnamed_6
Genes (334): ABHD17A, ABI3, ACAA2, ACTG1, ACTN4, ACTR3, ADAM8, ADCY7, ADD1, ADD3, ADGRG1, ADRB2, AGTRAP, AKNA, AKR1C3, ANXA1, ANXA6, AOAH, APBA2, APMAP, APOBEC3C, APOBEC3G, APOL6, AREG, ARHGAP25, ARHGAP30, ARHGDIB, ARHGEF1, ARHGEF3, ARL4C, ARPC2, ARPC4, ARPC5L, ATM, BCL2L1, BIN1, BIN2, BPGM, BTN3A1, BTN3A2, C12orf75, C1orf21, C1orf56, CALM1, CAP1, CASP8, CCDC69, CCDC85B, CCDC88C, CCL3, CCL4, CCL4L1, CCL5, CCND3, CD160, CD244, CD247, CD300A, CD38, CD47, CD48, CD53, CD69, CD7, CD99, CDC25B, CDC42SE1, CDKN2D, CELF2, CEP78, CFL1, CHST12, CLEC2B, CLIC1, CLIC3, CMC1, CORO1A, CPT1A, CRBN, CST7, CTBP1, CTDSP1, CTSC, CTSW, CX3CR1, CYFIP2, CYRIB, CYTH4, DBI, DDIT4, DENND2D, DGKZ, DHRS3, DHRS7, DIAPH1, DIP2A, DOK2, DSTN, EBP, EFHD2, EIF3G, EMP3, EOMES, ETS1, EVL, F2R, FASLG, FCER1G, FCGR3A, FCRL3, FCRL6, FGFBP2, FGR, FKBP11, FLNA, FOSL2, G6PD, GADD45B, GFOD1, GIMAP4, GIMAP7, GK5, GLIPR2, GNG2, GNLY, GNPTAB, GPATCH8, GPR65, GSAP, GSTP1, GTF3C1, GZMA, GZMB, GZMH, GZMM, HCST, HDDC2, HIPK2, HMGN3, HMOX2, HOPX, HSH2D, HSPA6, ICAM2, ID2, IDI1, IER2, IFITM1, IFITM2, IFNG, IGF2R, IGFBP7, IKZF1, IL2RB, IL2RG, INPP4A, INPP5D, IQGAP1, IQGAP2, IRF1, ITGAL, ITGAM, ITGB2, ITGB7, JAK1, KCNAB2, KLF13, KLF2, KLF3, KLHDC4, KLRB1, KLRC1, KLRC2, KLRD1, KLRF1, KLRG1, KLRK1, LAIR2, LAT2, LCP1, LITAF, LPCAT1, LYAR, MACF1, MAFF, MAP3K8, MAPK1, MAPRE2, MATK, MBP, MCTP2, MIDN, MLLT6, MRPL10, MSN, MT-ATP6, MT-ATP8, MTSS1, MVD, MYBL1, MYL12A, MYO1F, MYO1G, NCR1, NCR3, NEDD9, NFATC2, NFATC3, NHERF1, NKG7, OSTF1, PARP8, PCSK7, PDIA3, PDLIM2, PFN1, PIM1, PIP4K2A, PITPNC1, PLAAT4, PLAC8, PLEK, PLEKHA1, PLEKHF1, POLR2G, POLR3GL, PPP1CA, PPP1R18, PPP2R2B, PPP2R5C, PPP3CC, PRDM1, PRF1, PRKACB, PRKCB, PRKCH, PRMT2, PRR5L, PRSS23, PTGDR, PTGDS, PTGER2, PTGER4, PTP4A2, PTPN12, PTPN18, PTPN4, PTPN6, PTPRC, PTPRE, PXN, PYHIN1, RAB29, RAB37, RAC2, RAP1B, RASA3, RASGRP2, RASSF1, RGS3, RHOC, RIPOR2, RNF125, RNF126, RNF166, RPA2, RPS6KA1, RUNX3, S1PR1, S1PR5, SAMD3, SASH3, SCP2, SELPLG, SEPTIN7, SERPINB6, SH2D1B, SH3BP2, SH3BP5, SIGIRR, SIPA1, SIRT2, SKAP1, SLAMF6, SLAMF7, SLC15A4, SLC44A2, SLFN5, SNRK, SORL1, SPN, SPON2, STARD3NL, STAT4, STK10, STK38, STOM, SUN2, SYNE1, SYNE2, SYNGR1, SYTL1, SYTL3, TAPBP, TBC1D10C, TBX21, TES, TFDP2, TGFBR3, TLE4, TLE5, TLN1, TMIGD2, TPST2, TRAF3IP3, TSEN54, TSPAN32, TTC38, TXK, TXNIP, TYROBP, UBB, UBE2F, UCHL5, UCP2, USP28, UTRN, VAMP2, XBP1, XCL1, XCL2, ZAP70, ZEB2, ZNF276

Column: supp_gr.273300.120_Supplemental_Table_S4.xlsx-Macrophages_SPP1-Unnamed_6
Genes (328): A2M, ACP5, ACTB, ACTR2, ADAP2, ADGRE5, AHNAK, AIF1, ALDH2, ANXA2, ANXA5, AP2M1, AP2S1, APLP2, APOC1, APOE, ARF1, ARPC1B, ARPC3, ARPC5, ASAH1, ATF3, ATOX1, ATP1A1, ATP5PD, ATP6V1E1, ATP6V1F, BCAP31, BCKDK, BID, BLVRB, BRI3, C1QA, C1QB, C1QC, C1orf162, C3AR1, C5AR1, CACUL1, CALHM6, CALM2, CALM3, CALR, CALU, CANX, CAP1, CAPG, CAPZA2, CAT, CCL2, CCL3, CCR1, CD14, CD163, CD36, CD63, CD68, CD74, CD81, CD86, CD9, CDC42, CEBPB, CEBPD, CFD, CFL1, CHMP3, CHMP4B, CIAO2A, CLEC7A, CLIC1, CLTA, CLTC, CMTM6, CNDP2, CORO1C, COTL1, COX8A, COXFA4L3, CPM, CPVL, CREG1, CSF1R, CST3, CSTA, CSTB, CTDNEP1, CTSB, CTSD, CTSH, CTSL, CTSS, CTSZ, CXCL16, CYBB, CYFIP1, CYP27A1, CYSTM1, DAB2, DBI, EFHD2, ENO1, FBP1, FCER1G, FCGR1A, FCGR2A, FCGR2B, FCGR3A, FCGRT, FCN1, FERMT3, FGL2, FKBP1A, FLNA, FLOT1, FN1, FOLR2, FPR3, FTH1, FTL, FUCA1, G6PD, GAA, GABARAP, GLIPR2, GLRX, GLUL, GM2A, GNB1, GNB2, GNG5, GNPTG, GNS, GPNMB, GPR137B, GPX1, GRB2, GRINA, GRN, GSN, GUSB, HADHB, HCK, HDGF, HDLBP, HEXB, HM13, HMOX1, HNMT, IDH1, IER3, IER5, IFI27, IFI30, IFITM3, IFNGR2, IGSF6, IL1RN, IRF2BP2, ITGB2, ITM2B, JUND, KCTD12, KLF2, KLF4, LAIR1, LAMTOR1, LAPTM4A, LAPTM5, LGALS1, LGALS3, LGALS3BP, LGALS9, LGMN, LILRB4, LIMS1, LIPA, LITAF, LRP1, LRPAP1, LST1, LY86, LY96, LYN, LYZ, MAF, MAFB, MARCKS, MARCO, MBD2, MFSD1, MGAT1, MMP9, MNDA, MPEG1, MPP1, MS4A4A, MS4A6A, MS4A7, MSN, MSR1, MTMR14, MTPN, MX1, MYADM, MYD88, MYDGF, NCF2, NCF4, NCKAP1L, NCOA4, NCSTN, NDRG1, NOP10, NPC2, NPL, NUPR1, OAS1, OAZ1, OS9, P4HA1, P4HB, PABPC4, PAFAH1B2, PCBP1, PEA15, PGK1, PICALM, PILRA, PKM, PLA2G7, PLAUR, PLD3, PLEKHB2, PLTP, PLXDC2, POMP, PRDX3, PSAP, RAB13, RAB1A, RAB31, RAB5C, RAB7A, RAC1, RGCC, RGS10, RGS19, RHOA, RIN3, RNASE1, RNASE6, RNF130, RNH1, RTN3, S100A11, S100A8, S100A9, SAT1, SCARB2, SDCBP, SDHB, SELENOP, SERF2, SERPINA1, SERPINB6, SERPING1, SGK1, SH3BGRL, SIRPA, SLC11A1, SLC15A3, SLC39A1, SLC40A1, SLC7A7, SLCO2B1, SNX10, SNX2, SNX3, SNX5, SOD2, SPARC, SPI1, SPP1, SQOR, SSR3, STAB1, SUMO3, SYNGR2, TAGLN2, TFRC, TGFBI, TIMP1, TIMP2, TKT, TLN1, TMBIM1, TMBIM6, TMEM176A, TMEM176B, TMEM219, TMSB10, TMSB4X, TNFRSF1A, TNFSF13B, TPM4, TREM2, TSPAN3, TTYH3, TUBA1B, TUBA1C, TUBB, TWF2, TXN, TYROBP, UBALD2, UBE2R2, VASP, VAT1, VCAN, VIM, VPS35, VSIG4, YWHAE, YWHAG, ZEB2, ZFAND5, ZYX

Column: supp_gr.273300.120_Supplemental_Table_S4.xlsx-TAMs_C1QC-Unnamed_6
Genes (824): A2M, ABCA1, ABCC3, ABHD12, ABHD2, ABL2, ACER3, ACP2, ACP5, ACSL1, ACSL3, ACTB, ACTN1, ACTR2, ADA2, ADAM17, ADAM28, ADAM9, ADAMDEC1, ADAP2, ADM, ADORA3, AHCYL1, AHR, AIF1, AKR1A1, AKR1B1, ALCAM, ALDH1A1, ALDH2, ALDH3B1, ALOX5, ANKH, ANKRD22, ANPEP, ANXA2, ANXA4, ANXA5, AP1B1, AP1S2, AP2A2, AP2S1, APLP2, APOC1, APOE, APP, AQP9, ARAP1, AREG, ARHGAP18, ARHGEF10L, ARL8B, ARPC1B, ARPC3, ARPC5, ARRB2, ASAH1, ASGR1, ASPH, ATF3, ATF5, ATF6, ATG3, ATOX1, ATP13A3, ATP1B1, ATP1B3, ATP2A2, ATP5PD, ATP6AP1, ATP6AP2, ATP6V0A1, ATP6V0B, ATP6V0C, ATP6V0D1, ATP6V1A, ATP6V1B2, ATP6V1C1, ATP6V1F, AVPI1, AXL, B3GNT5, BASP1, BAZ2B, BCAP31, BCAT1, BCKDK, BCL2A1, BEST1, BEX4, BHLHE41, BLVRA, BLVRB, BMP2K, BNIP3L, BRI3, BST1, BTK, C1QA, C1QB, C1QC, C1orf162, C1orf54, C2, C3, C3AR1, C5AR1, CALHM6, CALR, CALU, CAMK1, CANX, CAPG, CAPNS1, CAPZA2, CCDC88A, CCL18, CCL2, CCL20, CCL3, CCL3L3, CCL4L2, CCND1, CCR1, CCRL2, CD14, CD151, CD163, CD163L1, CD209, CD276, CD300A, CD300LF, CD302, CD33, CD36, CD4, CD40, CD59, CD63, CD68, CD74, CD81, CD83, CD84, CD86, CD9, CD93, CDKN1A, CEBPA, CEBPB, CEBPD, CEP170, CFD, CH25H, CHCHD10, CHMP1B, CIAO2A, CIITA, CLEC10A, CLEC11A, CLEC12A, CLEC4A, CLEC4E, CLEC5A, CLEC7A, CLIC4, CLN8, CLTA, CLTC, CMKLR1, CMTM6, CNDP2, CNPY3, COLEC12, COLGALT1, COMT, CORO1C, COXFA4L3, CPEB4, CPM, CPVL, CREB5, CREBL2, CREG1, CRTAP, CSF1R, CSF2RA, CSF3R, CST3, CSTA, CSTB, CTNNA1, CTNNB1, CTNND1, CTSA, CTSB, CTSC, CTSD, CTSH, CTSL, CTSS, CTSZ, CTTNBP2NL, CUX1, CXCL1, CXCL10, CXCL12, CXCL16, CXCL2, CXCL3, CXCL8, CXCL9, CYBA, CYBB, CYBRD1, CYFIP1, CYP27A1, CYRIA, CYRIB, DAB2, DAPK1, DBI, DDAH2, DHRS3, DICER1, DMXL2, DNASE2, DOCK4, DOK3, DPYD, DPYSL2, DRAM1, DRAM2, DSC2, DSE, DST, DUSP3, DUSP6, EGR1, EGR2, EIF4A1, EIF4EBP1, ELL2, EMILIN2, EMP1, ENG, ENO1, ENPP2, EPB41L2, EPB41L3, EPHX1, EREG, ETS2, ETV5, F13A1, FABP5, FADS1, FAM20A, FAM20C, FBP1, FCER1G, FCGBP, FCGR1A, FCGR2A, FCGR2B, FCGR2C, FCGR3A, FCGRT, FCHO2, FCN1, FES, FEZ2, FGD2, FGD4, FGL2, FGR, FILIP1L, FKBP15, FLOT1, FMN1, FMNL2, FN1, FNDC3B, FNIP2, FOLR2, FOSB, FOXO3, FPR1, FPR3, FRMD4A, FRMD4B, FTH1, FTL, FUCA1, FUCA2, FUOM, G0S2, GAA, GABARAP, GADD45B, GAL3ST4, GAS6, GAS7, GASK1B, GATM, GCA, GGTA1, GK, GLA, GLB1, GLRX, GLUL, GM2A, GNA13, GNAI2, GNAQ, GNAS, GNB1, GNB4, GNG10, GNG5, GNPDA1, GNS, GOLIM4, GPNMB, GPR183, GPR34, GPR84, GPX1, GPX3, GPX4, GRB2, GRINA, GRN, GSN, GSTO1, GSTP1, H1-0, H3-3A, HAMP, HAVCR2, HBEGF, HCK, HEBP1, HERPUD1, HES1, HEXA, HEXB, HIF1A, HK2, HK3, HMOX1, HNMT, HOMER3, HS3ST1, HSBP1, HSD17B4, HSD3B7, HSP90B1, HTRA1, ICAM1, IDH1, IER3, IER5, IFI27, IFI30, IFI6, IFIT3, IFITM3, IFNAR1, IFNGR1, IFNGR2, IGF1, IGFBP7, IGSF6, IL10, IL10RB, IL13RA1, IL18, IL18BP, IL1B, IL1RN, IL4I1, INSIG1, IRAK3, IRF2BP2, IRF8, IRS2, ITGAM, ITGAV, ITGAX, ITGB2, ITGB5, ITM2B, ITPR2, ITPRIPL2, ITSN1, JDP2, KCNMA1, KCTD12, KDM6B, KIAA0930, KLF10, KLF4, KYNU, LACC1, LACTB, LAIR1, LAMP1, LAMP2, LAMTOR1, LAMTOR2, LAP3, LAPTM4A, LAPTM5, LAT2, LEPROT, LGALS1, LGALS2, LGALS3, LGALS3BP, LGALS9, LGMN, LHFPL2, LILRA6, LILRB1, LILRB2, LILRB3, LILRB4, LILRB5, LIMS1, LIPA, LITAF, LMNA, LMO2, LPAR6, LPCAT2, LPL, LRP1, LRPAP1, LRRC25, LST1, LTA4H, LTBR, LTC4S, LY86, LY96, LYN, LYVE1, LYZ, M6PR, MACROH2A1, MAF, MAFB, MAFF, MAN1A1, MAN2B1, MANBA, MAP3K8, MARCHF1, MARCKS, MARCO, MCOLN1, MCTP1, ME2, MEF2A, MEF2C, MERTK, METRNL, MFSD1, MFSD12, MGAT1, MGLL, MGST2, MGST3, MILR1, MITF, MKNK1, MMP14, MMP19, MMP9, MNDA, MPEG1, MPP1, MRC1, MS4A4A, MS4A6A, MS4A7, MSR1, MT1G, MXD1, MYO5A, MYO9B, MYOF, NAGA, NAGK, NAIP, NAMPT, NCEH1, NCF2, NCF4, NCKAP1L, NCOA4, NCOR2, NECTIN2, NEK6, NFAM1, NFE2L2, NFIC, NFKBIA, NFKBIZ, NIBAN2, NINJ1, NLRP3, NPC2, NPL, NR1H3, NR4A1, NR4A2, NR4A3, NRIP1, NRP1, NRP2, NUDT16, NUDT3, NUPR1, OAZ1, OAZ2, OGFRL1, OLFML2B, OLFML3, OLR1, OS9, OSBPL1A, OSCAR, OSM, OTOA, OTUD1, OTULINL, P2RX4, P2RX7, P2RY13, P4HB, PABPC4, PAK1, PAPSS1, PAPSS2, PCBD1, PDK4, PDXK, PEA15, PECAM1, PEPD, PGD, PHACTR1, PHC2, PICALM, PIK3AP1, PILRA, PKIB, PKM, PLA2G15, PLA2G7, PLAU, PLAUR, PLBD1, PLBD2, PLD3, PLD4, PLEK, PLEKHB2, PLEKHM2, PLEKHO1, PLEKHO2, PLIN2, PLIN3, PLOD1, PLSCR1, PLTP, PLXDC2, PLXNB2, PLXNC1, PLXND1, PMP22, POMP, PPT1, PRCP, PRDX1, PRKACA, PRKCD, PRXL2A, PSAP, PSTPIP2, PTAFR, PTGS1, PTGS2, PTPN12, PTPRE, PTTG1IP, PYCARD, PYGL, QKI, QSOX1, RAB13, RAB1A, RAB20, RAB31, RAB32, RAB34, RAB5C, RAB7A, RAC1, RAP2B, RAPH1, RASGEF1B, RASSF4, RB1, RBM47, RCAN1, RENBP, RETN, RGL1, RGS10, RGS2, RHEB, RHOB, RHOQ, RIN2, RIN3, RNASE1, RNASE2, RNASE6, RNASET2, RNF13, RNF130, RNF135, RNF144B, RNH1, RNPEP, RRBP1, RTN3, RTN4, RUNX1, S100A10, S100A11, S100A6, S100A8, S100A9, SAMHD1, SASH1, SAT1, SCARB1, SCARB2, SCD, SCIMP, SCPEP1, SDC2, SDC3, SDCBP, SDCCAG8, SDS, SDSL, SECTM1, SELENOP, SERF2, SERPINA1, SERPINB6, SERPINF1, SERPING1, SGK1, SGPL1, SH2B3, SH3BGRL, SHTN1, SIGLEC1, SIGLEC10, SIGLEC7, SIGLEC9, SIRPA, SKAP2, SLAMF8, SLC11A1, SLC11A2, SLC15A3, SLC16A10, SLC16A3, SLC1A3, SLC31A1, SLC31A2, SLC37A2, SLC38A6, SLC39A1, SLC40A1, SLC43A2, SLC43A3, SLC7A7, SLC7A8, SLC8A1, SLCO2B1, SMCO4, SMIM30, SMPDL3A, SMS, SNCA, SNX10, SNX2, SNX6, SNX8, SOAT1, SOCS3, SOD2, SORT1, SPARC, SPG21, SPI1, SPINT2, SPP1, SPRED1, SQOR, SRGAP1, SRGAP2, ST14, ST3GAL6, STAB1, STX12, STX7, SWAP70, SYK, SYNGR2, TACC1, TALDO1, TAMALIN, TBXAS1, TCEAL4, TCEAL9, TCN2, TENT5A, TFEC, TFRC, TGFBI, TGFBR1, TGM2, TGOLN2, THBD, THBS1, THEMIS2, TIMP1, TIMP2, TIPE2, TKT, TLN1, TLR1, TLR2, TLR4, TLR7, TM6SF1, TMEM106A, TMEM14C, TMEM176A, TMEM176B, TMEM219, TMEM37, TMEM51, TMSB10, TMT1A, TNFAIP2, TNFRSF1A, TNFRSF21, TNFSF12, TNFSF13, TNFSF13B, TNS3, TPCN1, TPM4, TPP1, TREM1, TREM2, TRIB1, TRPM2, TSC22D1, TSPAN3, TSPAN4, TSPO, TTYH3, TUBA1B, TUBA1C, TYMP, TYROBP, UBE2D1, UBE2E2, UNC93B1, USF2, VAMP3, VAMP5, VAMP8, VASH1, VAT1, VCAN, VEGFA, VEGFB, VIM, VMO1, VMP1, VPS35, VSIG4, VSIR, WASHC4, WDFY3, YBX1, YBX3, YWHAE, YWHAG, YWHAH, ZEB2, ZFAND5, ZFHX3, ZFP36L1, ZFYVE16, ZMIZ1, ZNF106, ZNF331, ZNF385A, ZYX

Column: supp_gr.273300.120_Supplemental_Table_S4.xlsx-TAMs_proinflamatory-Unnamed_6
Genes (696): ABCA1, ABHD5, ABL2, ACOT9, ACSL1, ACSL3, ACSL4, ACTB, ACTN1, ADA2, ADAM17, ADAM8, ADAM9, ADAP2, ADGRE2, ADM, AHR, AIF1, ALCAM, ALDH2, ALDOA, ALOX5, AMPD2, AMPD3, ANPEP, ANTXR2, ANXA1, ANXA2, ANXA5, AP1S2, AP2S1, APLP2, APOBEC3A, APOBR, APP, AQP9, ARAP1, AREG, ARFGAP3, ARHGAP26, ARL4A, ARL5B, ARL8B, ARPC5, ARRB2, ASAH1, ASAP1, ASGR1, ASPH, ATF3, ATF5, ATG3, ATOX1, ATP13A3, ATP1B3, ATP2B1, ATP6V0B, ATP6V0C, ATP6V0D1, ATP6V1A, ATP6V1B2, ATP6V1C1, ATP6V1F, B3GNT5, B4GALT5, BACH1, BAG3, BASP1, BAZ1A, BAZ2B, BCAT1, BCL2A1, BCL6, BEST1, BHLHE40, BID, BLVRB, BNIP3L, BRI3, BST1, C19orf38, C1orf162, C3AR1, C5AR1, C9orf72, CALHM6, CAPG, CAPNS1, CASP1, CCDC88A, CCL2, CCL20, CCL3, CCL3L3, CCL4, CCL4L2, CCR1, CCRL2, CD14, CD163, CD300A, CD300C, CD300E, CD36, CD44, CD55, CD63, CD68, CD74, CD83, CD86, CD9, CD93, CDC42EP2, CDKN1A, CEBPB, CEBPD, CEP170, CFD, CFLAR, CFP, CHMP1B, CHMP4B, CHST15, CHSY1, CIMAP1B, CKAP4, CLEC12A, CLEC4A, CLEC4E, CLEC5A, CLEC7A, CLIC4, CMTM6, CORO1C, COTL1, COXFA4L3, CPD, CPEB4, CPPED1, CPVL, CREB5, CREG1, CSF1R, CSF2RA, CSF2RB, CSF3R, CSGALNACT2, CSRNP1, CST3, CSTA, CSTB, CTNNA1, CTNNB1, CTSB, CTSD, CTSH, CTSL, CTSS, CTSZ, CUX1, CXCL1, CXCL10, CXCL16, CXCL2, CXCL3, CXCL8, CYBB, CYRIA, CYSTM1, DAPK1, DDX21, DDX60L, DENND3, DENND5A, DMXL2, DNAJC3, DOCK4, DOCK5, DOK3, DOT1L, DPYD, DRAM1, DSE, DUSP1, DUSP6, EAF1, EFHD2, EGR1, EHBP1L1, EHD1, EIF4A3, ELL2, ELOC, EMILIN2, EMP1, EMP3, ENG, ENO1, EPB41L3, EPSTI1, EREG, ERGIC1, ERO1A, ETF1, ETS2, ETV6, FABP5, FBP1, FCER1G, FCGR1A, FCGR2A, FCGR2B, FCGR3A, FCGRT, FCN1, FGD4, FGL2, FGR, FLNA, FLOT1, FLT1, FN1, FNDC3B, FNIP2, FOSB, FOSL2, FOXO3, FPR1, FPR2, FPR3, FTH1, FTL, G0S2, GABARAP, GADD45B, GAPDH, GAS7, GBP1, GCA, GCH1, GK, GLA, GLIPR2, GLUL, GNA13, GNA15, GNAI2, GNAQ, GNB1, GNG5, GNS, GPCPD1, GPNMB, GPR183, GPR84, GPX1, GPX4, GRB2, GRINA, GRN, GSTO1, H3-3A, H3-3B, HBEGF, HCAR2, HCAR3, HCK, HES4, HEXB, HIF1A, HK2, HK3, HMGA1, HMOX1, HNMT, HPCAL1, HPSE, HSBP1, HSPA5, ICAM1, IER3, IER5, IFI30, IFI44L, IFI6, IFIH1, IFIT1, IFIT2, IFIT3, IFITM3, IFNGR1, IFNGR2, IGSF6, IL10, IL13RA1, IL17RA, IL1A, IL1B, IL1R1, IL1R2, IL1RAP, IL1RN, IL3RA, IL4I1, IL6, IL6R, INHBA, INSIG1, IRAK1, IRAK2, IRAK3, IRF2BP2, IRS2, ISG15, ITGA5, ITGAM, ITGAV, ITGAX, IVNS1ABP, JARID2, JMJD1C, KCTD12, KDM6B, KLF10, KLF4, KMO, KYNU, LACTB, LAIR1, LAMP2, LAP3, LAPTM5, LAT2, LCP1, LCP2, LDHA, LEPROT, LGALS1, LGALS2, LGALS3, LGALS9, LHFPL2, LILRA2, LILRA5, LILRA6, LILRB1, LILRB2, LILRB3, LILRB4, LIMS1, LITAF, LPCAT1, LPCAT2, LRP1, LRRC25, LRRFIP1, LRRK2, LST1, LTA4H, LTBR, LY86, LY96, LYN, LYZ, MACROH2A1, MAFB, MAFF, MAFG, MAP2K1, MAP2K3, MAP3K2, MAP3K8, MAP4K4, MAPK6, MARCHF1, MARCKS, MARCKSL1, MARCO, MBOAT7, MCEMP1, MCL1, MCOLN1, MCTP1, METRNL, MFSD1, MGAT1, MIDN, MMP14, MMP19, MMP9, MNDA, MPEG1, MPP1, MS4A4A, MS4A6A, MS4A7, MSR1, MT2A, MTF1, MX1, MX2, MXD1, MYADM, MYD88, MYO1F, MYO9B, NABP1, NAGK, NAMPT, NBPF14, NBPF19, NCF2, NCOA4, NCOR2, NDRG1, NECTIN2, NFE2L2, NFIL3, NFKB1, NFKBIA, NFKBID, NFKBIZ, NIBAN2, NINJ1, NLRP3, NOP10, NOTCH2, NPC2, NPL, NR4A1, NR4A3, NRIP1, NRIP3, NRP2, NUMB, OAZ1, OAZ2, OGFRL1, OLR1, OSCAR, OSM, OTUD1, OXSR1, P2RX4, P4HA1, PAK1, PAPSS2, PARP14, PDE4A, PDE4B, PDE4DIP, PDLIM7, PDXK, PEA15, PECAM1, PELI1, PER1, PFKFB3, PGD, PHACTR1, PHC2, PHLDA1, PHLDA2, PICALM, PID1, PIK3AP1, PIK3R5, PILRA, PIM3, PKM, PLA2G7, PLAUR, PLBD1, PLEK, PLEKHB2, PLEKHO1, PLEKHO2, PLIN2, PLIN3, PLK3, PLSCR1, PLXDC2, PMP22, PNP, PNPLA8, PNRC1, POLR1F, POMP, PPIF, PPP1R15A, PPP1R15B, PPT1, PRKAG2, PRKCD, PSAP, PSEN1, PSTPIP2, PTAFR, PTGS2, PTPN12, PTPRE, PTTG1IP, PTX3, QKI, QPCT, QSOX1, RAB10, RAB13, RAB1A, RAB20, RAB21, RAB31, RAB7A, RAC1, RALA, RAPGEF2, RARA, RASGEF1B, RBM47, REL, RELT, RETN, RGS2, RHOB, RHOQ, RILPL2, RIN2, RIN3, RIPK2, RNASE1, RNASE2, RNASE6, RNASET2, RNF13, RNF130, RNF144B, RNF149, RNF19B, RP2, RSAD2, RTN4, RUNX1, RXRA, RYBP, S100A10, S100A11, S100A12, S100A4, S100A6, S100A8, S100A9, SAMHD1, SAMSN1, SAT1, SCARB2, SDC2, SDC4, SDCBP, SDS, SECTM1, SEMA6B, SERF2, SERPINA1, SERPINB1, SERPINB2, SERPINB9, SERPING1, SGK1, SH2B3, SH3BGRL3, SH3BP2, SH3BP5, SIGLEC10, SIGLEC14, SIPA1L1, SIRPA, SIRPB1, SKAP2, SKIL, SLC11A1, SLC15A3, SLC16A10, SLC16A3, SLC25A37, SLC2A3, SLC2A6, SLC31A2, SLC39A8, SLC43A2, SLC43A3, SLC44A1, SLC6A6, SLC7A11, SLC7A7, SLC8A1, SMCO4, SMOX, SNAI1, SNAPC1, SNN, SNX10, SOCS3, SOD2, SORL1, SPAG9, SPHK1, SPI1, SPP1, SQOR, SRC, SRGAP2, SRGN, STAB1, STK40, STX11, STX3, STX4, STXBP2, SULF2, SYAP1, SYK, TAGLN2, TALDO1, TAMALIN, TBXAS1, TCEAL9, TENT5A, TET2, TFEC, TFRC, TGFBI, TGM2, THAP2, THBD, THBS1, THEMIS2, TIMP1, TIMP2, TKT, TLR2, TLR4, TMEM167A, TMEM176A, TMEM176B, TMEM51, TNF, TNFAIP2, TNFAIP3, TNFAIP6, TNFRSF1A, TNFRSF1B, TNFSF10, TNFSF13B, TNIP1, TNIP3, TOM1, TOP1, TPI1, TPM4, TPP1, TREM1, TRIB1, TRIM25, TSPO, TUBB6, TUT7, TXN, TYMP, TYROBP, UBALD2, UBE2D1, UBE2R2, UPP1, VASP, VCAN, VDR, VEGFA, VIM, VMP1, WARS1, WSB1, WTAP, XAF1, YBX3, YWHAG, ZBTB43, ZEB2, ZFAND5, ZFP36L1, ZFYVE16, ZMIZ1, ZNF267, ZNF385A, ZSWIM6, ZYX
